Gene lists read by software from the paper's tables and supplementary files (Rummagene). Names were converted to human gene symbols, whatever the organism studied; row order is not kept.

Genes (15): SDC1, WASF3, ATF6, ADAM12, NCKAP5, DSG3, ARHGAP44, AAK1, MDGA2, CHN2, HS3ST3B1, PRKG1, GGTLC1, OCA2, PEX10
Column: 1471-2350-10-98.nxml--Genes_in_Regionb
Caption: Supplementary Tables S1 (additive model), S**2**  Location and minor allele frequency (MAF) information for 24 SNPs selected for replication study in Italian samplePEX10MCL1|ENSAATF6SDC1AAK1NAP5CCND3|TAF8|GUCA1A|GUCA1B|MRPS10CNKSR3|CLDN20|RBM16|TIAM2|TFB1MCHN2PRKG1ADAM12PRRG4|QSER1WASF3MDGA2OCA2RICH2HS3ST3B1DSG3C19orf55|SNX26GGTLC1

Genes (46): NCKAP5, WNT2B, ROBO2, UNC13C, PTPRD, ELAVL2, HIVEP2, RNF145, ANKRD26, ARHGAP44, TRAPPC9, ZC3H3, IRAG2, PCNX2, ATP8A2, ARAP3, CDH11, CHN2, WASF3, MC3R, SORCS3, PRKG1, ADCK1, ATP8A1, OTUB2, F13A1, DNM1, MDGA2, STC2, TBC1D3G, CNTNAP2, CNKSR3, DSCAM, OR56B4, ATF6, USP9X, ADAM12, WDR31, OR1B1, GGTLC1, CMIP, RAB38, OCA2, DSG3, HS3ST3B1, MYOF
Column: 1471-2350-10-98-S1.XLS-Table_S1-Unnamed_2
Caption: Supplementary Tables S**1**  Additional file 1Supplementary Tables. The excel file includes three supplementary tables. Supplementary Table S1 includes regions showing associations at p < 0.0001 for the additive model GWAS meta-analysis and study-specific results. Supplementary Table S2 includes regions showing associations at p < 0.0001 for the dominant model GWAS meta-analysis and study-specific results. Supplementary Table S3 includes Regions showing associations at p < 0.0001 for the recessive model GWAS meta-analysis and study-specific results  Click here for file

Genes (47): PLA2G6, GGTLC1, NCKAP5, OR56B4, CRACR2A, PCSK5, WASF3, F13A1, ATF6, MDGA2, SORCS3, CDH11, ARAP3, KATNAL1, CDH23, WNT2B, TRAPPC9, CCDC85A, SHC3, PKN2, OR1B1, CSMD1, CADPS2, STC2, PRKG1, ARHGAP44, ROBO2, CCDC112, NCSTN, IFRD1, GUCA1B, ATP6V1G3, UNC13C, WDR31, ADAM12, ATP8A1, HNF4A, ATXN7L1, PARP8, ZNF423, SDC1, ZNF516, DNM1, RNF145, DSG3, GPR68, OCA2
Column: 1471-2350-10-98-S1.XLS-Table_S2-Unnamed_2

Genes (37): SPOCK1, FSTL4, RBFOX1, PEX10, TRIO, PRKG1, ARAP3, KCNH1, UHRF2, WWOX, SDC1, FCRL5, MC3R, PRKCE, CNTNAP2, IKBKE, POLQ, CA8, KIF18B, GPR139, TBX1, OR5H15, AGTR1, LMBR1, PLXNA2, MCTP2, HS3ST3B1, GPAM, CRMP1, DTNA, GALNT17, ID4, CHN2, NAV2, MDGA2, AAK1, NCAM2
Column: 1471-2350-10-98-S1.XLS-Table_S3-Unnamed_2

Paper: PMC2758866
